Gene lists read by software from the paper's tables and supplementary files (Rummagene). Names were converted to human gene symbols, whatever the organism studied; row order is not kept.

Genes (9): ALDOA, EIF4G1, FXR2, KRT14, MAN1B1, PRKAG1, RAB5C, TBCD, WDR13
Column: gr-01-033.nxml--Gene_Symbol
Caption: CpG islands. The data showed that 76.6% up-regulated genes conjectural contained 5' CpG islands (**Table 2**)  Genes altered by more than 2.5-fold after pMT3B and 5-Aza-CdR treatment in the hepatocellular carcinoma cell line SMMC-7721NDRG1KRT16FADS1MBD3FOSL2ARHT2RAB11BDIRAS1HSGP25L2GFLN29EDN2AP1S1XAB2AGPAT2UGT2B7PPP5CKRT8PRPF8KCNA4PIGQDDX23MVPSPINLPPANCSPG4HSPA2DOK4C14orf9

Genes (28): AGPAT2, AP1S1, CSPG4, DDX23, DIRAS1, DOK4, EDN2, FADS1, FOSL2, HSPA2, KCNA4, KRT16, KRT8, MBD3, MVP, NDRG1, PIGQ, PIP4P1, PPAN, PPP5C, PRPF8, RAB11B, RHOT2, SPNS1, TMED9, TRAFD1, UGT2B7, XAB2
Column: gr-01-033.nxml--Symbol

Paper: PMC5154213
